Paper: PMC11686862
Source: Rummagene, which extracts columns of genes from supplementary tables. Genes are given as human symbols even where the study used another organism, and not in the table's order.

Column: 13062_2024_Article_492.nxml-Table_1-Symbol
Genes (20): ERCC2 SEM1 POLE CHEK1 ERCC4 ERCC5 LIG4 GEN1 FANCA APEX1 FANCM PMS1 POLM BARD1 PMS2 EME1 ERCC6 TOPBP1 EXO1 BRCA1
